Paper: PMC6533634
Source: Rummagene, which extracts columns of genes from supplementary tables. Genes are given as human symbols even where the study used another organism, and not in the table's order.

Column: v1.xml-Table_1-SWI_SNF_Subunit
Genes (6): ARID1A ARID2 PBRM1 SMARCA2 SMARCA4 SMARCB1
